Source: Rummagene, which extracts columns of genes from supplementary tables. Genes are given as human symbols even where the study used another organism, and not in the table's order.

Genes (5): C2CD4A, CH25H, HHEX, NUP62CL, TMEM255A
Column: 403_2025_Article_3863.nxml-Table_1-Methylated_gene; 403_2025_3863_MOESM3_ESM.xlsx-Sheet1-Driven_Genes

Genes (83): ADAM28, ARHGAP25, ARHGAP30, ARHGDIB, BIN2, C16orf54, CD180, CD1D, CD226, CD48, CD53, CEACAM21, CNTRL, CR1, CSF2RB, CYSLTR1, DAPP1, DLL4, DOCK11, DOCK2, DOCK8, EML4, EVI2B, FGD2, FLI1, GAB3, GIMAP1, GIMAP6, GIMAP7, GIMAP8, GPR18, HCLS1, IKZF1, INPP5D, INTS6L, IRF8, JAK1, KCNA3, KDM7A, LCP1, LGALS12, LGALS2, LILRB1, LYN, MARCHF1, MGAT4A, MOB1A, MPEG1, MSL3, NCKAP1L, P2RY10, P2RY14, P2RY8, PIK3AP1, PLAC8, PLEK, PTK2B, PTPRC, RASSF5, RBP5, RESF1, RNASE6, S1PR1, SASH3, SCARF1, SCIMP, SELL, SETX, SMAP2, SMC5, SP140, ST6GAL1, STAT4, TASL, TMEM131L, TMEM273, TNFAIP8, TNFSF8, TXK, VAV1, VCAM1, VSIR, ZNF107
Column: 403_2025_3863_MOESM4_ESM.xlsx-Sheet1-Based_On_The_GEPIA2_Tool

Genes (50): ANAPC10, ANAPC4, ATP5MF-PTCD1, BATF3, CDC20, CDC27, COPS5, FOS, FOSB, FZR1, GATA2, GATA6, GSK3A, GSK3B, GTF2A1, GTF2A1L, GTF2B, HHEX, ILKAP, JUN, KPNA1, KPNA2, KPNA3, KPNA4, KPNA5, KPNA6, KPNA7, KRTAP10-1, KRTAP5-8, MYSM1, PML, PPM1F, PSMA3, PTCD1, RAE1, RB1, RBL1, RBL2, SOX10, SOX8, SP7, SPAG6, SPOP, SPOPL, TAB1, TBP, TBPL1, TBPL2, TLE1, UNK
Column: 403_2025_3863_MOESM4_ESM.xlsx-Sheet1-Based_On_The_STRING_Tool

Paper: PMC11897118
